Paper: PMC11167707 (part 4 of 5)
Source: Rummagene, which extracts columns of genes from supplementary tables. Genes are given as human symbols even where the study used another organism, and not in the table's order.

Column: JCMM-28-e18392-s006.xlsx-corr_lnc_with_mRNA_dow_R_0_8-LINC02347
Genes (36): ANKRD30B, ANKRD34C, BHLHA9, CALHM1, CNGB1, DNAJC5G, DRD5, EIF4E1B, FADS6, FBXO40, GABRA6, GPR149, GPR52, GPR6, GPR78, HIPK4, HTR1E, HTR3B, KCNG3, KIF12, KLK5, KRT222, MCHR2, NPBWR1, NWD2, OPRM1, PROKR2, SLC22A10, SLC22A9, SOWAHB, SSTR4, STYK1, SYCE1, SYT10, TNNT2, TPH2

Column: JCMM-28-e18392-s006.xlsx-corr_lnc_with_mRNA_dow_R_0_8-LINC01007; JCMM-28-e18392-s006.xlsx-corr_lnc_with_mRNA_dow_R_0_8-LINC01007_1
Genes (84): ABCG8, ANKRD30B, ANKRD34C, BHLHA9, C17orf107, C4orf50, CALHM1, CAMKK2, CCSER1, CDH9, CHRNA2, CIDEA, CNGB1, CPNE9, CREB3L3, DNAJC5G, DRD5, EIF4E1B, EPHA6, EPHA8, EXD1, FADS6, FBXO40, GABRA6, GALNTL6, GLS2, GNG13, GPR149, GPR21, GPR52, GPR6, GPR61, GPR78, GRIN3A, HIPK4, HTR1A, HTR1E, HTR2C, HTR3B, KCNB2, KCNG3, KIF12, KLHL1, KLK5, KLK7, KRT222, MAS1, MCHR2, MTUS2, NEUROD6, NPBWR1, NPHS1, NSF, NWD2, OPRM1, PABPC1L2A, PABPC1L2B, PNMA5, PNMA6F, PROKR2, RXFP1, RXFP3, SLC22A10, SLC22A9, SLC26A8, SLC7A4, SOWAHB, SPATA31C1, SPPL2C, SSTR3, SSTR4, STYK1, SYCE1, SYT10, TESPA1, TMEM275, TNNT2, TPH2, TRHDE, TRIM72, TRPC5, TUBA8, VIP, ZNF831

Column: JCMM-28-e18392-s006.xlsx-corr_lnc_with_mRNA_dow_R_0_8-LINC01414
Genes (139): ABCG8, AGBL1, AKAIN1, ANKRD30B, ANKRD34C, ATOH7, B3GNT4, BHLHA9, C1QL3, C4orf50, CA7, CACNG3, CALHM1, CARMIL2, CCKBR, CCSER1, CDH9, CHRNA2, CIDEA, CNGB1, CPNE9, CREB3L3, CRHR2, CYP4X1, DLGAP2, DNAJC5G, DRD1, DRD5, EIF4E1B, EMX1, EPHA6, EPHA8, EXD1, FADS6, FAM153A, FBXO40, FRMPD4, GABRA6, GALNTL5, GALNTL6, GLP2R, GNG13, GNG3, GOT1, GPR149, GPR21, GPR22, GPR52, GPR6, GPR61, GPR78, GPR83, HCN1, HIPK4, HOOK1, HTR1A, HTR1E, HTR2C, HTR3B, HTR5A, KCNA4, KCNB2, KCNC2, KCNG3, KCNH5, KCNS2, KCNV1, KIF12, KLHL1, KLK5, KLK7, KRT222, KRT31, LCN15, LOXHD1, MAL2, MARCHF11, MAS1, MATK, MCHR2, MICU3, MPP7, MSANTD1, MTUS2, NAPB, NEUROD6, NPBWR1, NPHS1, NSF, NWD2, OPRM1, PABPC1L2A, PABPC1L2B, PNMA5, PNMA6F, PNPLA5, PPP3CB, PPP3R1, PPP4R4, PROKR2, PYDC1, RFPL2, RTN4RL1, RXFP1, RYR2, SDR16C5, SLC22A10, SLC22A9, SLC26A8, SLC6A7, SLC7A4, SMIM10L2B, SMIM43, SMPX, SOHLH1, SOWAHB, SPATA31C1, SSTR3, SSTR4, STAR, STYK1, SYCE1, SYT10, TAFA2, TBR1, TCERG1L, TESPA1, TMEM132D, TMEM215, TMEM275, TNNT2, TPH2, TRHDE, TRIM72, TUBA8, VIP, VWA7, WNT10B, ZNF831

Column: JCMM-28-e18392-s006.xlsx-corr_lnc_with_mRNA_dow_R_0_8-LINC01164
Genes (36): AGBL1, ANKRD30B, C1QL3, CA7, CACNG3, CLEC2L, DLGAP2, EMX1, FADS6, FAM153A, GALNTL5, GALNTL6, GLP2R, GPR26, HCN1, HTR1E, HTR3B, HTR5A, KCNC2, KCNS2, KCNV1, KRT222, LCN15, MAL2, MAS1, MCHR2, MPP7, NWD2, PNPLA5, SLC6A7, SOHLH1, SPATA31C1, SSTR3, TCERG1L, VIP, WNT10B

Column: JCMM-28-e18392-s006.xlsx-corr_lnc_with_mRNA_dow_R_0_8-LINC02254
Genes (28): ANKRD30B, ATOH7, BHLHA9, CALHM1, DRD5, EIF4E1B, EPHA8, FADS6, GLP2R, GPR52, GPR6, HTR1E, HTR2C, HTR3B, KIF12, KLK5, KLK7, KRT222, LCN15, MCHR2, OPRM1, PABPC1L2B, PNMA5, PNMA6F, SSTR3, TCERG1L, TMEM275, TPH2

Column: JCMM-28-e18392-s006.xlsx-corr_lnc_with_mRNA_dow_R_0_8-LINC02857
Genes (111): ABCG8, AGBL1, AKAIN1, ALOXE3, ANKRD30B, ANKRD34C, ATOH7, B3GNT4, BHLHA9, C1QL3, CA7, CACNG3, CALHM1, CARMIL2, CCKBR, CDH9, CHRNA2, CIDEA, CNGB1, CPNE9, CREB3L3, CRHR2, CYP4X1, DLGAP2, DRD1, DRD5, EIF4E1B, EMX1, EPHA8, FADS6, FBXO40, FSTL5, GABRA5, GABRA6, GALNTL5, GALNTL6, GLP2R, GNG13, GNG3, GOT1, GPR22, GPR26, GPR52, GPR6, GPR78, GPR83, HCN1, HIPK4, HOOK1, HTR1E, HTR2C, HTR3B, HTR5A, KCNB2, KCNG3, KCNS2, KCNV1, KIF12, KLHL1, KLK5, KLK7, KRT222, KRT31, LCN15, LYPD8, MAL2, MARCHF11, MAS1, MCHR2, MPP7, MPPED1, MTUS2, NEUROD6, NSF, NWD2, OPRM1, PABPC1L2A, PABPC1L2B, PNMA5, PNMA6F, PNPLA5, PPP3CB, PROKR2, PYDC1, RXFP1, RYR2, SLC22A9, SLC26A8, SLC6A7, SLC7A4, SMIM10L2B, SMIM43, SMPX, SOHLH1, SOWAHB, SPATA31C1, SSTR3, SSTR4, STYK1, SYCE1, SYT10, TCERG1L, TESPA1, TMEM132D, TMEM215, TMEM275, TPH2, TRHDE, TUBA8, VIP, WNT10B

Column: JCMM-28-e18392-s006.xlsx-corr_lnc_with_mRNA_dow_R_0_8-LINC01123
Genes (148): ABCG8, AKAIN1, ANKRD30B, ANKRD34C, ARHGAP44, ATP2B3, ATP8A2, B3GNT4, BHLHA9, C1QL3, C4orf50, CA7, CACNA1B, CACNA1I, CACNG3, CALHM1, CALY, CARMIL2, CCKBR, CDH9, CHD5, CHRM1, CHRNA2, CLEC2L, CNGB1, CNNM1, CPEB3, CPNE9, CREB3L3, CREG2, CYP4X1, DDN, DLGAP2, DNAJC5G, DRD1, DRD5, EIF4E1B, EMX1, EPHA6, EPHA8, FADS6, FAM153A, FBXO40, FRMPD4, FSTL4, GABRA6, GABRB2, GALNTL6, GFOD1, GLP2R, GNG13, GPR26, GPR52, GPR6, GPR61, GPR78, GPR83, GRIN1, HCN1, HIPK4, HOOK1, HTR1A, HTR1E, HTR2C, HTR3B, HTR5A, KCNC2, KCNG3, KCNS2, KCNV1, KIAA0513, KIF12, KLK7, KRT222, LCN15, LRTM2, MAL2, MAP7D2, MARCHF11, MAS1, MCHR2, MPP7, MPPED1, MTUS2, NAPB, NCDN, NEUROD6, NPBWR1, NSF, NWD2, OPRM1, PABPC1L2A, PABPC1L2B, PACSIN1, PHYHIP, PNMA5, PNMA6F, PPP4R4, PRKCG, PRMT8, PROKR2, PRRT1, PTER, RASAL1, RASGRF2, RBFOX1, RBFOX3, RTN4RL1, RXFP1, RYR2, SDR16C5, SH2D5, SLC12A5, SLC22A9, SLC26A8, SLC30A3, SLC35F3, SLC60A1, SLC6A17, SLC6A7, SLC7A4, SMIM10L2B, SMIM43, SOHLH1, SOWAHB, SSTR3, SSTR4, STXBP1, STYK1, SULT4A1, SYCE1, SYT10, TBR1, TCERG1L, TESPA1, TMEM132D, TNNT2, TPH2, TRHDE, TRIM72, TRPV6, UNC13C, VIP, VWA5B2, VWA7, WNT10B, WSCD2, ZNF831

Column: JCMM-28-e18392-s006.xlsx-corr_lnc_with_mRNA_dow_R_0_8-LINC01785
Genes (94): AKAIN1, ANKRD30B, ANKRD34C, ATOH7, B3GNT4, BHLHA9, CA7, CACNG3, CALHM1, CARMIL2, CCKBR, CDH9, CIDEA, CNGB1, CPNE9, CREB3L3, CYP4X1, DNAJC5G, DRD1, DRD5, EIF4E1B, EMX1, EPHA8, FADS6, FBXO40, GABRA6, GALNTL5, GALNTL6, GLP2R, GNG13, GNG3, GOT1, GPR52, GPR6, GPR78, GPR83, HBQ1, HIPK4, HTR1A, HTR1E, HTR2C, HTR3B, HTR5A, KCNG3, KCNS2, KIF12, KLHL1, KLK5, KLK7, KRT222, LCN15, MAL2, MARCHF11, MATK, MCHR2, MTUS2, NEUROD6, NPBWR1, NPM2, NWD2, OPRM1, PABPC1L2A, PABPC1L2B, PNMA5, PNMA6F, PPP4R4, PROKR2, PYDC1, RXFP1, SDR16C5, SLC22A9, SLC26A8, SLC35F3, SLC6A7, SLC7A4, SMIM10L2B, SMIM43, SMPX, SOHLH1, SOWAHB, SSTR3, SSTR4, STYK1, SYCE1, SYT10, TCERG1L, TESPA1, TMEM132D, TMEM275, TPH2, TRHDE, TRIM72, VIP, WNT10B

Column: JCMM-28-e18392-s006.xlsx-corr_lnc_with_mRNA_dow_R_0_8-LINC02668
Genes (16): ANKRD30B, ANKRD34C, BHLHA9, CALHM1, DRD5, EIF4E1B, FADS6, HIPK4, HTR1E, HTR3B, KLK7, KRT222, MCHR2, OPRM1, SSTR3, SYCE1

Column: JCMM-28-e18392-s006.xlsx-corr_lnc_with_mRNA_dow_R_0_8-AC011474_1
Genes (35): AJAP1, ANO3, ATP2B3, C4orf50, CACNA1E, CHRM1, CKMT1A, CKMT1B, DLGAP3, FADS6, GPR83, HTR6, JPH3, KCNB2, KCNK12, KCTD16, LRFN2, LRRC7, MCF2L2, NPM2, PABPC1L2A, PABPC1L2B, PDE2A, PNMA5, PNMA6F, PPP1R16B, RAB3C, RIMS2, SLC35F3, SLC8A2, SNAP91, SSTR1, STXBP1, TUBA8, VSTM2B

Column: JCMM-28-e18392-s006.xlsx-corr_lnc_with_mRNA_dow_R_0_8-LINC01885
Genes (71): ABCG8, AKAIN1, ANKRD30B, ANKRD34C, ATOH7, BHLHA9, CALHM1, CCSER1, CDH9, CNGB1, CPNE9, CREB3L3, DNAJC5G, DRD5, EIF4E1B, EPHA6, EPHA8, EXD1, FADS6, FBXO40, GABRA6, GALNTL6, GNG13, GPR149, GPR21, GPR52, GPR6, GPR78, HIPK4, HTR1A, HTR1E, HTR2C, HTR3B, KCNG3, KIF12, KLHL1, KLK5, KLK7, KRT222, LCN15, MAS1, MCHR2, MS4A8, NEUROD6, NPBWR1, NPHS1, NSF, NWD2, OPRM1, PABPC1L2A, PABPC1L2B, PNMA5, PNMA6F, PROKR2, PYDC1, SLC22A10, SLC22A9, SLC26A8, SLC7A4, SOWAHB, SPPL2C, SSTR3, SSTR4, STYK1, SYCE1, SYT10, TNNT2, TPH2, TRHDE, TRIM72, VIP

Column: JCMM-28-e18392-s006.xlsx-corr_lnc_with_mRNA_dow_R_0_8-AC110285_1; JCMM-28-e18392-s006.xlsx-corr_lnc_with_mRNA_dow_R_0_8-AL359091_1
Genes (9): ERBB3, FA2H, GAL3ST1, RAB33A, SOX10, TUBB4A, UGT8, VSTM2B, ZNF488

Column: JCMM-28-e18392-s006.xlsx-corr_lnc_with_mRNA_dow_R_0_8-LINC01511
Genes (143): AGBL1, AKAIN1, ALOXE3, ANKRD30B, ANKRD34C, ARHGAP44, ATOH7, ATP2B3, B3GNT4, BHLHA9, C1QL3, C4orf50, CA7, CACNA1B, CACNG3, CALHM1, CARMIL2, CCKBR, CDH9, CHRNA2, CIDEA, CLEC2L, CNGB1, CPEB3, CPNE9, CREB3L3, CRHR2, CYP4X1, DLGAP2, DNAJC5G, DRD5, EIF4E1B, EMX1, EPHA8, FADS6, FAM153A, FBXO40, FRMPD4, GABRA6, GALNTL5, GALNTL6, GJD2, GLP2R, GLS2, GNG13, GNG3, GOT1, GPR22, GPR26, GPR52, GPR6, GPR61, GPR78, GPR83, HCN1, HIPK4, HOOK1, HTR1A, HTR1E, HTR2C, HTR3B, HTR5A, KCNC2, KCNG3, KCNS2, KCNV1, KIAA0513, KIF12, KLHL1, KLK5, KLK7, KRT222, KRT31, LCN15, LOXHD1, LRTM2, MAL2, MARCHF11, MAS1, MCHR2, MICU3, MPP7, MPPED1, MSANTD1, MTUS2, MYADML2, NAPB, NEUROD6, NPBWR1, NSF, NWD2, OPRM1, PABPC1L2A, PABPC1L2B, PNMA5, PNMA6F, PNPLA5, PPP3R1, PPP4R4, PRMT8, PROKR2, PTER, PYDC1, RTN4RL1, RXFP1, RYR2, SDR16C5, SERTM1, SH2D5, SLC12A5, SLC22A10, SLC22A9, SLC26A8, SLC38A8, SLC60A1, SLC6A7, SLC7A4, SMIM10L2B, SMIM43, SOHLH1, SOWAHB, SPATA31C1, SSTR3, SSTR4, STAR, STYK1, SYCE1, SYT10, TAFA2, TBR1, TCERG1L, TESPA1, TMEM132D, TMEM215, TMEM275, TPH2, TRHDE, TUBA8, VIP, VWA7, WNT10B, WSCD2, ZNF831

Column: JCMM-28-e18392-s006.xlsx-corr_lnc_with_mRNA_dow_R_0_8-LINC00940
Genes (11): CAPN13, DBNDD2, ERLN, FFAR1, FXYD4, GPR62, HOXD1, LDB3, TAFA4, TMEM235, TMEM278

Column: JCMM-28-e18392-s006.xlsx-corr_lnc_with_mRNA_dow_R_0_8-KCNQ1DN
Genes (11): CAPN13, CLCA4, DBNDD2, GJC2, GPR62, HPN, LDB3, SLC5A11, TAFA4, TMEM125, TMEM235

Column: JCMM-28-e18392-s006.xlsx-corr_lnc_with_mRNA_dow_R_0_8-MIR7_3HG
Genes (58): ACTL6B, AMER3, ATP2B3, CACNG2, CACNG3, CALY, CARMIL2, CDH9, CELF4, CHD5, CHGA, CHRM1, CKMT1A, CKMT1B, CLEC2L, CPLX1, CPLX2, DLGAP3, DOC2A, FAM163B, GABRG2, GRIN1, HPCA, HRH3, HTR5A, INA, IQSEC3, KCNS2, MYT1L, NAPB, NEUROD2, NSG2, PRMT8, RAB3A, RAB3C, RBFOX1, SHANK1, SLC12A5, SLC32A1, SLC6A7, SLC8A2, SNAP25, SNCB, SST, STMN2, STX1A, SULT4A1, SVOP, SYN1, SYNPR, SYT13, SYT4, SYT5, TAFA2, TMEM151B, VWA5B2, WNT10B, WSCD2

Column: JCMM-28-e18392-s006.xlsx-corr_lnc_with_mRNA_dow_R_0_8-KIAA1671_AS1
Genes (23): AKAIN1, ANKRD30B, ANKRD34C, BHLHA9, CALHM1, CPNE9, DRD5, EIF4E1B, GPR6, HTR1E, HTR3B, KLK5, KRT222, LCN15, LYPD8, MCHR2, MYADML2, OPRM1, PYDC1, RFPL2, SMPX, TPH2, VIP

Column: JCMM-28-e18392-s006.xlsx-corr_lnc_with_mRNA_dow_R_0_8-CALML3_AS1
Genes (32): ANKRD30B, ANKRD34C, BHLHA9, CALHM1, CNGB1, DNAJC5G, EIF4E1B, FADS6, FBXO40, GABRA6, GPR21, GPR52, GPR6, GPR78, HIPK4, HTR1E, HTR3B, KCNG3, KIF12, MAS1, MCHR2, NPBWR1, OPRM1, RXFP3, SLC22A10, SLC22A9, SOWAHB, SSTR4, SYCE1, SYT10, TNNT2, TPH2

Column: JCMM-28-e18392-s006.xlsx-corr_lnc_with_mRNA_dow_R_0_8-BASP1_AS1
Genes (104): AMER3, ANKRD30B, ANKRD34C, ARHGAP44, ATP2B3, ATP8A2, B3GNT4, BHLHA9, C1QL3, C4orf50, CACNA1B, CACNA1I, CALHM1, CARMIL2, CBLN2, CDH8, CDH9, CHRM1, CHRM2, CIDEA, CKMT1A, CKMT1B, CNNM1, CPNE9, CUX2, CYP4X1, DACH2, DRD5, EIF4E1B, EMX1, EPHA8, FADS6, FBXO40, GALNTL6, GLT1D1, GNG13, GNG3, GPR22, GPR6, GPR83, GRIN3A, HCN1, HIPK4, HRH3, HTR1A, HTR1E, HTR2C, HTR3B, HTR5A, HTR6, KCNB2, KCNG3, KCNH5, KCNK12, KCNS2, KIF12, KLHL1, KLK7, KRT222, LCN15, MAL2, MARCHF11, MAS1, MCHR2, MPPED1, MTUS2, NAPB, NEUROD6, NPM2, NWD2, OPRM1, PABPC1L2A, PABPC1L2B, PNMA5, PNMA6F, PROKR2, PYDC1, RAB3A, RXFP1, RYR2, SLC12A5, SLC26A8, SLC6A7, SLC7A4, SOHLH1, SOWAHB, SSTR1, SSTR3, SSTR4, STXBP1, STYK1, SVOP, SYCE1, SYT13, TAFA2, TCERG1L, TMEM132D, TRHDE, TRIM72, TUBA8, VIP, VWA5B2, WNT10B, WSCD2

Column: JCMM-28-e18392-s006.xlsx-corr_lnc_with_mRNA_dow_R_0_8-LY86_AS1
Genes (186): AK5, AKAIN1, ANKRD30B, ANKRD34C, ARHGAP44, ATOH7, ATP2B3, ATP8A2, B3GNT4, BHLHA9, C1QL3, C4orf50, CA11, CA7, CACNA1B, CACNG3, CALHM1, CALY, CAMK1G, CAMKK1, CARMIL2, CARTPT, CBLN2, CCK, CCKBR, CDH9, CHRM1, CHRNA2, CIDEA, CLEC2L, CNGB1, CNNM1, CPEB3, CPNE9, CREB3L3, CREG2, CRHR2, CRYM, CYP4X1, DDN, DLGAP2, DRD1, DRD5, EIF4E1B, EMX1, EPHA8, FADS6, FAM153A, FBXO40, FRMPD4, FSTL4, FSTL5, GABRA1, GABRA5, GABRA6, GABRB2, GABRG2, GALNTL5, GALNTL6, GLP2R, GLT1D1, GNG13, GNG3, GOT1, GPR22, GPR26, GPR52, GPR6, GPR83, GRIN1, HCN1, HIPK4, HOOK1, HPCA, HTR1A, HTR1E, HTR2A, HTR2C, HTR3B, HTR5A, IPCEF1, KCNAB2, KCNC2, KCNG3, KCNS2, KCNV1, KIAA0513, KIF12, KLHL1, KLK5, KLK7, KRT222, LCN15, LRTM2, MAL2, MAP7D2, MARCHF11, MAS1, MATK, MCHR2, MICU3, MPP7, MPPED1, MTUS2, NAPB, NEUROD6, NPBWR1, NPM2, NSF, NWD2, OLFM3, OPRM1, PABPC1L2A, PABPC1L2B, PACSIN1, PAK1, PHYHIP, PNMA5, PNMA6F, PNPLA5, PPP3CB, PPP3R1, PPP4R4, PRKCG, PRMT8, PROKR2, PRSS3, PTER, PYDC1, RASAL1, RASGRF2, RBFOX1, RBFOX3, RBP4, RFPL2, RTN4RL1, RXFP1, RYR2, SDR16C5, SH2D5, SLC12A5, SLC22A9, SLC26A8, SLC30A3, SLC35F3, SLC38A8, SLC60A1, SLC6A17, SLC6A7, SLC7A4, SMIM10L2B, SMIM43, SMPX, SNCA, SNCG, SOHLH1, SOWAHB, SPATA31C1, SSTR3, SSTR4, STAR, STYK1, SULT4A1, SV2B, SYCE1, SYN1, SYN2, SYNPR, SYT10, TAFA2, TBR1, TCERG1L, TESPA1, TMEM132D, TMEM215, TPH2, TRHDE, TRPV6, TUBA8, UNC13C, VIP, VSNL1, VWA7, WNT10B, WSCD2, ZNF831

Column: JCMM-28-e18392-s006.xlsx-corr_lnc_with_mRNA_dow_R_0_8-HTR5A_AS1
Genes (234): ABCG4, AK5, AKAIN1, AKAP5, ALOXE3, ANKRD30B, ANKRD34C, ARHGAP44, ARHGDIG, ATOH7, ATP2B3, ATP8A2, B3GNT4, BHLHA9, C1QL3, C4orf50, CA7, CABP1, CACNA1B, CACNG3, CALHM1, CALY, CAMK1G, CAMK2A, CAMKK1, CARMIL2, CBLN2, CCK, CCKBR, CDH9, CELF4, CHD5, CHRM1, CHRNA2, CIDEA, CKMT1A, CLEC2L, CNGB1, CNNM1, CPEB3, CPNE9, CREB3L3, CREG2, CRHBP, CRHR2, CRYM, CUX2, CYP4X1, DDN, DLGAP2, DNAJC5G, DOC2A, DRD1, DRD5, EIF4E1B, EMX1, EPHA8, FADS6, FAM153A, FAM163B, FBXO40, FRMPD4, FSTL4, FSTL5, GABRA1, GABRA5, GABRA6, GABRB2, GABRD, GABRG2, GAD2, GALNTL5, GALNTL6, GJD2, GLP2R, GLT1D1, GNG13, GNG3, GOT1, GPR22, GPR26, GPR52, GPR6, GPR61, GPR78, GPR83, GRIN1, HCN1, HIPK4, HOOK1, HPCA, HRH3, HTR1A, HTR1E, HTR2A, HTR2C, HTR3B, HTR5A, ICAM5, IPCEF1, IQSEC3, KCNC2, KCNG3, KCNH5, KCNK12, KCNS2, KCNT1, KCNV1, KIAA0513, KIF12, KLHL1, KLK5, KLK7, KRT222, LCN15, LRRC7, LRTM2, MAL2, MAP7D2, MARCHF11, MAS1, MATK, MCHR2, MICU3, MPP7, MPPED1, MTUS2, MYADML2, NAPB, NCDN, NEFH, NEFM, NEURL1, NEUROD6, NPBWR1, NPM2, NRGN, NRIP3, NSF, NWD2, OLFM3, OPRM1, PABPC1L2A, PABPC1L2B, PACSIN1, PCP4L1, PHF24, PHYHIP, PNMA5, PNMA6F, PPP3CB, PPP4R4, PRKCG, PRMT8, PROKR2, PRRT1, PRSS3, PTER, PYDC1, RAB3A, RASAL1, RASGRF2, RBFOX1, RBFOX3, RGS7, RTN4RL1, RXFP1, RYR2, SCN2A, SDR16C5, SERTM1, SH2D5, SHISAL1, SLC12A5, SLC17A7, SLC22A9, SLC26A8, SLC30A3, SLC32A1, SLC35F3, SLC60A1, SLC6A17, SLC6A7, SLC7A4, SLC8A2, SMIM10L2B, SMIM43, SMPX, SNAP25, SNCA, SNCB, SNCG, SOHLH1, SOWAHB, SPATA31C1, SST, SSTR1, SSTR3, SSTR4, STX1A, STXBP1, STYK1, SULT4A1, SV2B, SVOP, SYCE1, SYN1, SYN2, SYNGR1, SYNPR, SYP, SYT1, SYT10, SYT13, SYT5, TAFA2, TBR1, TCERG1L, TESPA1, TMEM132D, TMEM215, TPH2, TRHDE, TRPV6, TUBA8, UNC13C, VIP, VIPR1, VSNL1, VWA5B2, VWA7, WNT10B, WSCD2, ZNF831

Column: JCMM-28-e18392-s006.xlsx-corr_lnc_with_mRNA_dow_R_0_8-INHBA_AS1
Genes (39): AKAIN1, ANKRD34C, BHLHA9, CALHM1, CDH9, CNGB1, DRD5, EIF4E1B, FADS6, FBXO40, GPR52, GPR6, GPR83, HIPK4, HTR1E, HTR2C, HTR3B, KCNG3, KIF12, KLK5, KLK7, KRT222, MCHR2, NPBWR1, OPRM1, PNMA5, PNMA6F, PROKR2, PYDC1, SLC22A9, SLC26A8, SLC7A4, SOWAHB, SSTR4, STYK1, SYCE1, SYT10, TPH2, VIP

Column: JCMM-28-e18392-s006.xlsx-corr_lnc_with_mRNA_dow_R_0_8-PSG8_AS1
Genes (5): CAPN13, FFAR1, FXYD4, TACR3, TAFA4

Column: JCMM-28-e18392-s006.xlsx-corr_lnc_with_mRNA_dow_R_0_8-PTPRD_AS2
Genes (109): ABCG8, AGBL1, AKAIN1, ANKRD30B, ANKRD34C, ATOH7, B3GNT4, BHLHA9, C1QL3, C4orf50, CA7, CALHM1, CARMIL2, CCSER1, CDH9, CHRNA2, CIDEA, CNGB1, CPNE9, CREB3L3, CYP4X1, DNAJC5G, DRD5, EIF4E1B, EMX1, EPHA6, EPHA8, FADS6, FBXO40, GABRA6, GALNTL6, GLS2, GNG13, GNG3, GOT1, GPR149, GPR21, GPR52, GPR6, GPR61, GPR78, GPR83, HIPK4, HTR1A, HTR1E, HTR2C, HTR3B, HTR5A, KCNB2, KCNG3, KCNS2, KCNV1, KIF12, KLHL1, KLK5, KLK7, KRT222, KRT31, LCN15, LYPD8, MAL2, MARCHF11, MAS1, MCHR2, MTUS2, MYADML2, NEUROD6, NPBWR1, NPHS1, NSF, NWD2, OPRM1, PABPC1L2A, PABPC1L2B, PNMA5, PNMA6F, PPP3CB, PROKR2, PYDC1, RXFP1, SLC22A10, SLC22A9, SLC26A8, SLC6A7, SLC7A4, SMIM10L2B, SMIM43, SMPX, SOHLH1, SOWAHB, SPATA31C1, SPMIP5, SSTR3, SSTR4, STYK1, SYCE1, SYT10, TCERG1L, TESPA1, TMEM132D, TMEM275, TNNT2, TPH2, TRHDE, TRIM72, TUBA8, VIP, WNT10B, ZNF831

Column: JCMM-28-e18392-s006.xlsx-corr_lnc_with_mRNA_dow_R_0_8-HPN_AS1
Genes (30): CAPN13, CARNS1, CLCA4, CNDP1, CNTNAP4, DBNDD2, ERLN, ERMN, FXYD4, GJC2, GPR62, HHATL, HPN, KLK6, LDB3, LHPP, LRP2, MAL, NKX6-2, QDPR, RAB40B, S1PR5, SEC14L5, SEPTIN4, SLC5A11, SPOCK3, TAFA4, TMEM125, TMEM144, TMEM235

Column: JCMM-28-e18392-s006.xlsx-corr_lnc_with_mRNA_dow_R_0_8-RAPGEF4_AS1
Genes (12): ANKRD34C, BHLHA9, CALHM1, EIF4E1B, FADS6, GPR52, HTR1E, HTR3B, KIF12, KRT222, MCHR2, NWD2

Column: JCMM-28-e18392-s006.xlsx-corr_lnc_with_mRNA_dow_R_0_8-ACAP2_IT1
Genes (11): C4orf50, DNAJC5G, FADS6, FBXO40, GRIN3A, HYCC2, NPBWR1, OPRM1, SYCE1, SYT10, TRPC5

Column: JCMM-28-e18392-s006.xlsx-corr_lnc_with_mRNA_dow_R_0_8-VIPR1_AS1
Genes (39): ANKRD30B, ANKRD34C, C4orf50, CALHM1, DNAJC5G, EIF4E1B, EPHA8, FADS6, FBXO40, GALNTL6, GPR52, GPR78, HIPK4, HTR1E, HTR3B, KIF12, KLHL1, LOXHD1, MAS1, NPBWR1, NPHS1, NWD2, OPRM1, PNMA5, PNMA6F, SLC22A10, SLC22A9, SLC26A8, SOHLH1, SOWAHB, SPATA31C1, SSTR3, STYK1, SYCE1, SYT10, TNNT2, TPH2, TRIM72, TUBA8

Column: JCMM-28-e18392-s006.xlsx-corr_lnc_with_mRNA_dow_R_0_8-FAM53B_AS1
Genes (7): CLCA4, ERLN, FXYD4, GPR62, OPALIN, TAFA4, TMEM125

Column: JCMM-28-e18392-s006.xlsx-corr_lnc_with_mRNA_dow_R_0_8-SLC26A4_AS1
Genes (40): ANKRD34C, C1QL3, CA7, CACNG3, CALHM1, CDH9, CHRNA2, DLGAP2, EMX1, FADS6, FRMPD4, HCN1, HIPK4, HTR1E, HTR3B, HTR5A, KCNC2, KCNS2, KCNV1, KLK7, KRT222, MAL2, MAS1, MCHR2, NAPB, OPRM1, PNMA6F, PRKCG, RTN4RL1, RXFP1, RYR2, SLC6A7, SMIM43, SOHLH1, SSTR3, STYK1, TBR1, TRHDE, VIP, WNT10B

Column: JCMM-28-e18392-s006.xlsx-corr_lnc_with_mRNA_dow_R_0_8-TRHDE_AS1
Genes (162): ABCG8, AKAIN1, ALOXE3, ANKRD30B, ANKRD34C, ARHGAP44, ATOH7, ATP2B3, ATP8A2, BHLHA9, C1QL3, C4orf50, CA7, CACNA1B, CACNA1I, CACNG3, CALHM1, CAMKK2, CARMIL2, CBLN2, CCDC85A, CCKBR, CCSER1, CDH12, CDH9, CHRM1, CHRM2, CHRNA2, CIDEA, CNGB1, CNNM1, CPEB3, CPNE9, CREB3L3, CYP4X1, DACH2, DDN, DLG2, DLGAP2, DNAJC5G, DRD1, DRD5, EIF4E1B, EMX1, EPHA6, EPHA8, FADS6, FBXO40, FRMPD4, FSTL4, FSTL5, GABRA5, GABRA6, GALNTL6, GFOD1, GLP2R, GNG13, GNG3, GOT1, GPR21, GPR22, GPR26, GPR52, GPR6, GPR61, GPR78, GPR83, GRIN3A, GRM4, HCN1, HIPK4, HOOK1, HTR1A, HTR1E, HTR2C, HTR3B, HTR5A, KCNA4, KCNB2, KCNC2, KCNG3, KCNH5, KCNS2, KCNV1, KIAA0513, KIF12, KLHL1, KLK5, KLK7, KRT222, LCN15, LRRC7, MAL2, MARCHF11, MAS1, MCHR2, MPPED1, MTUS2, NAPB, NCDN, NEUROD6, NPBWR1, NPHS1, NPM2, NSF, NWD2, OLFM3, OPRM1, PABPC1L2A, PABPC1L2B, PNMA5, PNMA6F, PNPLA5, PPP4R4, PRKCE, PRKCG, PROKR2, PYDC1, RASGRF2, RBFOX3, RTN4RL1, RXFP1, RYR2, SAMD12, SH2D5, SLC22A10, SLC22A9, SLC26A8, SLC6A7, SLC7A4, SMIM10L2B, SMPX, SOHLH1, SOWAHB, SPATA31C1, SSTR1, SSTR3, SSTR4, STAR, STXBP1, STYK1, SYCE1, SYT10, TAFA2, TBR1, TCERG1L, TESPA1, TMEM132D, TMEM215, TMEM275, TNNT2, TPH2, TRHDE, TRIM72, TRPV6, TUBA8, UNC13C, VIP, VWA7, WNT10B, WSCD2, ZNF831

Column: JCMM-28-e18392-s006.xlsx-corr_lnc_with_mRNA_dow_R_0_8-DCTN1_AS1
Genes (183): ACVR1C, ADAP1, AK5, ANKRD30B, ANKRD34C, ARHGAP44, ATP2B3, ATP8A2, B3GNT4, BHLHA9, C1QL3, C4orf50, CA7, CACNA1B, CACNA1I, CACNG3, CALHM1, CAMKK1, CARMIL2, CCKBR, CDH9, CDKL2, CES4A, CES5A, CHD5, CHRM1, CHRNA2, CIDEA, CLEC2L, CNGB1, CNNM1, CPEB3, CPNE9, CREB3L3, CREG2, CRHBP, CRHR2, CYP4X1, DDN, DLG2, DLGAP2, DRD1, DRD5, EIF4E1B, EMX1, EPHA8, FADS6, FAM153A, FBXO40, FRMPD4, FSTL4, GABARAPL1, GABRA5, GABRA6, GALNTL5, GALNTL6, GFOD1, GLP2R, GLT1D1, GNG3, GOT1, GPR22, GPR26, GPR52, GPR6, GPR61, GPR78, GPR83, GRIN1, GRIN3A, HCN1, HIPK4, HRH3, HS3ST4, HTR1A, HTR1E, HTR2C, HTR3B, HTR5A, HTR6, KCNAB2, KCNC2, KCNG3, KCNK12, KCNS2, KCNV1, KIAA0513, KIF12, KLHL1, KLK5, KLK7, KRT222, LCN15, LRRC7, LRTM2, MAL2, MAPK9, MAS1, MAST3, MATK, MCHR2, MPP7, MPPED1, MTUS2, NAPB, NCDN, NECAB1, NEUROD6, NPBWR1, NPM2, NSF, NWD2, OPN4, OPRM1, OR2L13, PABPC1L2A, PABPC1L2B, PACSIN1, PDZD7, PEX5L, PHYHIP, PLEKHA1, PNMA5, PNMA6F, PPP3CB, PPP4R4, PRKCB, PRKCG, PROKR2, PTER, PYDC1, RAB40B, RASAL1, RASGRF1, RASGRF2, RBFOX1, RBFOX3, RBM11, RTN4RL1, RXFP1, RYR2, SAMD12, SDR16C5, SH2D5, SLC12A5, SLC22A9, SLC26A8, SLC35F3, SLC60A1, SLC6A7, SLC7A4, SLC8A2, SMIM10L2B, SMIM43, SNCA, SOHLH1, SOWAHB, SST, SSTR3, SSTR4, STAR, STXBP1, STYK1, SULT4A1, SV2B, SYCE1, TACR3, TBR1, TCERG1L, TESPA1, TMEM132D, TMEM275, TPH2, TRHDE, TRIM72, TRPV6, UNC13C, VIP, VWA5B2, VWA7, WNT10B, WSCD2, ZNF831

Column: JCMM-28-e18392-s006.xlsx-corr_lnc_with_mRNA_dow_R_0_8-CYP2U1_AS1
Genes (55): ADAP1, CAPN13, CARNS1, CD22, CLCA4, CNDP1, CNTN2, CNTNAP4, DBNDD2, DNAH17, ERMN, FA2H, FXYD4, GJB1, GJC2, GPR62, HAPLN2, HHATL, HPN, KLK6, LDB3, LGI3, LHPP, LRP2, MAG, MAL, MBP, MOBP, MOG, MTURN, NKAIN2, NKX6-2, OPALIN, PAIP2B, PEX5L, PIP4K2A, PLP1, QDPR, RAB40B, RAPGEF5, S1PR5, SEC14L5, SEPTIN4, SH3GL3, SHTN1, SLC45A3, SLC5A11, SPOCK3, ST18, TAFA4, TF, TMEM125, TMEM144, TMEM151A, TMEM235

Column: JCMM-28-e18392-s006.xlsx-corr_lnc_with_mRNA_dow_R_0_8-KHDRBS2_OT1
Genes (46): ANKRD30B, ANKRD34C, BHLHA9, CALHM1, CDH9, CNGB1, DNAJC5G, DRD5, EIF4E1B, FADS6, FBXO40, GABRA6, GPR21, GPR52, GPR6, HIPK4, HTR1E, HTR2C, HTR3B, KCNG3, KHDRBS2, KIF12, KLK7, KRT222, LCN15, MCHR2, NPBWR1, NPHS1, NWD2, OPRM1, PABPC1L2A, PABPC1L2B, PNMA5, PNMA6F, SLC22A10, SLC22A9, SOWAHB, SSTR3, SSTR4, STYK1, SYCE1, SYT10, TMEM132D, TPH2, TRIM72, TUBA8

Column: JCMM-28-e18392-s006.xlsx-corr_lnc_with_mRNA_dow_R_0_8-RASGRF2_AS1
Genes (19): CES4A, CIDEA, EIF4E1B, EPHA8, FADS6, KIF12, KRT222, OPRM1, PLEKHA1, PNMA5, PNMA6F, PROKR2, RAB40B, RASGRF2, SLC7A4, SOHLH1, TACR3, TRIM72, TRPV6

Column: JCMM-28-e18392-s006.xlsx-corr_lnc_with_mRNA_dow_R_0_8-MIR124_1HG
Genes (15): ATP1A3, CAMKV, CELF3, CELF4, CELF5, CKMT1B, DLGAP3, FGF9, JPH3, KCNIP2, MYT1L, NSG2, RAB3C, SCRT1, SMPD3

Column: JCMM-28-e18392-s006.xlsx-corr_lnc_with_mRNA_dow_R_0_8-FER1L6_AS2
Genes (49): AGBL1, ANKRD30B, ANKRD34C, ATOH7, BHLHA9, CALHM1, CPNE9, CREB3L3, DRD5, EIF4E1B, EPHA8, FADS6, FBXO40, GABRA6, GALNTL6, GLP2R, GPR52, GPR6, GPR78, HIPK4, HTR1E, HTR2C, HTR3B, KIF12, KLHL1, KLK5, KLK7, KRT222, LCN15, LOXHD1, MCHR2, NEUROD6, NPBWR1, NPHS1, NWD2, OPRM1, PNMA5, PNMA6F, PROKR2, SLC22A10, SLC22A9, SOWAHB, SSTR3, STYK1, SYCE1, SYT10, TMEM275, TPH2, TRIM72

Column: JCMM-28-e18392-s006.xlsx-corr_lnc_with_mRNA_dow_R_0_8-ANKRD34C_AS1
Genes (240): ABCG4, ABCG8, AGBL1, AKAIN1, AKAP5, ALOXE3, ANKRD30B, ANKRD34C, ARHGAP44, ATOH7, ATP2B3, ATP8A2, B3GNT4, BHLHA9, C1QL3, C4orf50, CA7, CACNA1B, CACNA1I, CACNG3, CALHM1, CALY, CAMK1D, CAMK1G, CAMKK1, CAMKK2, CARMIL2, CBLN2, CCDC85A, CCKBR, CCSER1, CDH9, CHD5, CHRM1, CHRNA2, CIDEA, CLEC2L, CNGB1, CNNM1, CPEB3, CPNE9, CREB3L3, CREG2, CRHR2, CTXN2, CYP4X1, CYP4Z1, DACH2, DDN, DLG2, DLGAP2, DNAJC5G, DRD1, DRD5, EIF4E1B, EMX1, EPHA6, EPHA8, FADS6, FAM153A, FBXO40, FRMPD4, FSTL4, FSTL5, GABRA1, GABRA5, GABRA6, GABRB2, GABRG3, GALNTL5, GALNTL6, GFOD1, GJD2, GLP2R, GLS2, GLT1D1, GNG13, GNG3, GOT1, GPR21, GPR22, GPR26, GPR52, GPR6, GPR61, GPR78, GPR83, GRIN1, GRIN3A, HBQ1, HCN1, HIPK4, HOOK1, HRH3, HTR1A, HTR1E, HTR2C, HTR3B, HTR5A, HTR6, IL12RB2, IPCEF1, KCNA4, KCNAB2, KCNB2, KCNC2, KCNG3, KCNH5, KCNJ12, KCNK12, KCNS2, KCNV1, KIAA0513, KIF12, KLHL1, KLK5, KLK7, KRT222, KRT31, LCN15, LRRC7, LRTM2, MAL2, MAP7D2, MAPK9, MARCHF11, MAS1, MAST3, MATK, MCHR2, MICU3, MPP7, MPPED1, MSANTD1, MTUS2, MYADML2, NAPB, NCDN, NEURL1, NEUROD6, NPBWR1, NPHS1, NPM2, NSF, NWD2, OLFM3, OPN4, OPRM1, PABPC1L2A, PABPC1L2B, PACSIN1, PHF24, PHYHIP, PNMA5, PNMA6F, PNMA8B, PNPLA5, PPP3CB, PPP3R1, PPP4R4, PRKCE, PRKCG, PRMT8, PROKR2, PRRT1, PRSS3, PTER, PTPRR, PYDC1, RAB3A, RASAL1, RASGRF2, RBFOX1, RBFOX3, RFPL2, RTN4RL1, RXFP1, RYR2, SAMD12, SCN2A, SDR16C5, SERTM1, SH2D5, SLC12A5, SLC22A10, SLC22A9, SLC26A8, SLC30A3, SLC35F3, SLC38A8, SLC60A1, SLC6A17, SLC6A7, SLC7A4, SLC8A2, SMIM10L2B, SMIM43, SMPX, SNCA, SOHLH1, SOWAHB, SPATA31C1, SST, SSTR1, SSTR3, SSTR4, STAR, STX1A, STXBP1, STYK1, SULT4A1, SV2B, SVOP, SYCE1, SYN2, SYNGR1, SYT10, TAFA2, TBR1, TCERG1L, TESPA1, TMEM132D, TMEM215, TMEM272, TMEM275, TNNT2, TPH2, TRHDE, TRIM72, TRPC5, TRPV6, TSPYL1, TUBA8, UNC13C, VIP, VWA5B2, VWA7, WNT10B, WSCD2, ZNF831

Column: JCMM-28-e18392-s006.xlsx-corr_lnc_with_mRNA_dow_R_0_8-THSD4_AS1
Genes (218): ABCG8, AGBL1, AKAIN1, AKAP5, ALOXE3, ANKRD30B, ANKRD34C, ARHGAP44, ATOH7, ATP2B3, ATP8A2, B3GNT4, BHLHA9, C1QL3, C4orf50, CA11, CA7, CACNA1B, CACNG3, CALHM1, CALY, CAMK1G, CAMKK1, CARMIL2, CBLN2, CCKBR, CDH9, CHRM1, CHRNA2, CIDEA, CKMT1A, CLEC2L, CNGB1, CNNM1, CPEB3, CPNE9, CREB3L3, CREG2, CRHR2, CYP4X1, CYP4Z1, DACH2, DDN, DLGAP2, DNAJC5G, DOC2A, DRD1, DRD5, EIF4E1B, EMX1, EPHA6, EPHA8, FADS6, FAM153A, FBXO40, FRMPD4, FSTL4, FSTL5, GABRA1, GABRA5, GABRA6, GABRB2, GALNTL5, GALNTL6, GJD2, GLP2R, GLS2, GLT1D1, GNG13, GNG3, GOT1, GPR21, GPR22, GPR26, GPR52, GPR6, GPR61, GPR78, GPR83, GRIN1, GRIN3A, HBQ1, HCN1, HIPK4, HOOK1, HRH3, HTR1A, HTR1E, HTR2C, HTR3B, HTR5A, KCNA4, KCNB2, KCNC2, KCNG3, KCNH5, KCNK12, KCNS2, KCNV1, KIAA0513, KIF12, KLHL1, KLK5, KLK7, KRT222, KRT31, LCN15, LRRC7, LRTM2, LYPD8, MAL2, MAP7D2, MARCHF11, MAS1, MATK, MCHR2, MICU3, MPP7, MPPED1, MSANTD1, MTUS2, MYADML2, NAPB, NCDN, NEURL1, NEUROD6, NPBWR1, NPHS1, NPM2, NSF, NWD2, OLFM3, OPRM1, PABPC1L2A, PABPC1L2B, PACSIN1, PHYHIP, PNMA5, PNMA6F, PNPLA5, PPP3CB, PPP3R1, PPP4R4, PRKCG, PRMT8, PROKR2, PRRT1, PRSS3, PTER, PTPRR, PYDC1, RAB3A, RASAL1, RBFOX1, RBFOX3, RBP4, RFPL2, RTN4RL1, RXFP1, RYR2, SDR16C5, SERTM1, SH2D5, SLC12A5, SLC22A10, SLC22A9, SLC26A8, SLC30A3, SLC35F3, SLC38A8, SLC60A1, SLC6A17, SLC6A7, SLC7A4, SLC8A2, SMIM10L2B, SMIM43, SMPX, SNCA, SNCG, SOHLH1, SOWAHB, SPATA31C1, SST, SSTR1, SSTR3, SSTR4, STAR, STX1A, STXBP1, STYK1, SULT4A1, SVOP, SYCE1, SYN1, SYN2, SYNPR, SYT10, TAFA2, TBR1, TCERG1L, TESPA1, TMEM132D, TMEM215, TMEM275, TNNT2, TPH2, TRHDE, TRIM72, TRPV6, TUBA8, UNC13C, VIP, VWA5B2, VWA7, WNT10B, WSCD2, ZNF831
